Paper: PMC6168403
Gene lists read by software from the paper's tables and supplementary files (Rummagene). Names were converted to human gene symbols, whatever the organism studied; row order is not kept.

Column: nihms965317.nxml--Gene_symbol; NIHMS965317-supplement-3.xlsx-Sheet1-Unnamed_1
Caption: NF1-associated duodenal neuroendocrine tumors revealed a range of 2–11 nonsynonymous somatic mutations per tumor (**Table 2**)  Somatic mutations identified by whole exome sequencing in NF1-associated duodenal neuroendocrine tumorsBRAFCEACAM20DCTN1FAM135BLRRC39MSNMTRNR2L2NEBNELL2NF1USP34PCNTSMC3CAMKK2DACT1JAKMIP1PPIP5K1RNASE7SP4AIM1LANO10ATXN10FETUBFGAIFNB1RDM1VWA8WBSCR17CDH23EZH2MYO1BAHCYL2IL5PLS3
Genes (33): AHCYL2, ANO10, ATXN10, BRAF, CAMKK2, CDH23, CEACAM20, CRYBG2, DACT1, DCTN1, EZH2, FAM135B, FETUB, FGA, GALNT17, IFNB1, IL5, JAKMIP1, LRRC39, MSN, MYO1B, NEB, NELL2, NF1, PCNT, PLS3, PPIP5K1, RDM1, RNASE7, SMC3, SP4, USP34, VWA8
